Paper: PMC9249737
Gene lists read by software from the paper's tables and supplementary files (Rummagene). Names were converted to human gene symbols, whatever the organism studied; row order is not kept.

Column: 41598_2022_15373_MOESM2_ESM.docx-0-AIM2
Caption: 33 pyroptosis-related genes were acquired from several previous studies19–22, which are presented in Table **S1**  Supplementary Table S1
Genes (32): CASP9, CASP3, GSDMC, NLRP1, TNF, GSDMA, ELANE, CASP1, NOD1, CASP8, GSDMD, CASP5, NLRP6, PRKACA, CASP4, IL18, SCAF11, PJVK, NLRC4, GSDME, NLRP3, GPX4, GSDMB, IL1B, NLRP7, PYCARD, TIRAP, CASP6, NOD2, IL6, NLRP2, PLCG1
